Gene lists read by software from the paper's tables and supplementary files (Rummagene). Names were converted to human gene symbols, whatever the organism studied; row order is not kept.

Genes (10): GAPDH, IRF7, IRF9, JAK1, JAK2, STAT1, STAT2, STAT3, TLR7, TLR8
Column: pharmaceuticals-18-00802.nxml-Table_6-Name

Paper: PMC12195801
